Paper: PMC9828081
Source: Rummagene, which extracts columns of genes from supplementary tables. Genes are given as human symbols even where the study used another organism, and not in the table's order.

Column: AOS-100-3.nxml--Monoclonal_antibody
Caption: Table **5**  Monoclonal antibodies and corresponding isotype controls used for flow cytometric analysesMarkerCD4CD8CD14CD16CCR7CD45RaCD45RoCD27CD28CD56CXCR3CD35CD59
Genes (10): CR1, CD27, CD8A, CCR7, NCAM1, CD28, CD59, CXCR3, CD4, CD14
